Paper: PMC12916128
Source: Rummagene, which extracts columns of genes from supplementary tables. Genes are given as human symbols even where the study used another organism, and not in the table's order.

Column: v1.xml-Table_1-Gene; v1.xml-Table_3-Gene
Genes (29): TLR8 TBK1 TLR5 PIK3CD PIK3R1 IL6ST TP53 UBA1 IKZF2 SRP72 STAT3 NLRP1 CARD11 OAS1 CTLA4 PSTPIP1 FAS RTEL1 NRAS TYK2 NLRP3 CASP10 ERBIN DKC1 DDX3X TNFAIP3 MAP3K1 SAMD9L CARD14

Column: v1.xml-Table_2-Gene; v1.xml-Table_4-Gene
Genes (9): PTEN STAT4 CARD11 SRP72 JAK3 STAT5B MAPK3 ERBIN FAS
